Paper: PMC12560794
Gene lists read by software from the paper's tables and supplementary files (Rummagene). Names were converted to human gene symbols, whatever the organism studied; row order is not kept.

Column: bbaf565.nxml-Table_2-Gene_symbol
Genes (29): TRIP4 NCK2 INPP5D ARID1B MRPL23 CSMD1 APOE APOC1 SND1 CR1 FERMT2 AAK1 CLPTM1 EMP3 TOMM40 UST PLCG2 GNB1 VWF NECTIN2 EPHX2 ZNF618 SLC6A18 SORL1 NAALADL2 FAM209B AFTPH ZAN UNC13C

Column: bbaf565.nxml-Table_2-Gene_symbol_1
Genes (27): SORT1 TOMM40 RAB3C FPGS TREM2 TPM4 ZNF419 CCDC83 APOC1 IMMP2L NECTIN2 NME8 APOE ABI3 ZYX UBE2L3 SORL1 GPC6 MAG TEX36 CD2AP OR52N4 EPHA5 D2HGDH TRAPPC6A ARHGAP45 SCAPER

Column: bbaf565.nxml-Table_4-Gene_symbol
Genes (22): NCK2 NECTIN2 SIGLEC11 CADPS2 INPP5D FAM135B BIN1 PLA2R1 SLC9A3 SORL1 GPR68 TNS3 CSMD1 SPOCK3 COL23A1 APOE BCL3 CD2AP TREM2 ADAMTS10 APOC1 CNTN2

Column: bbaf565.nxml-Table_4-Gene_symbol_1
Genes (18): MYPOP TUSC3 INPP5D CADPS2 CERT1 BCAM SLC24A4 MCTP1 RTN2 TBC1D9 PTK2B PPP1R37 APOE MARCHF7 BIN1 KLF7 TOMM40 ADAM17

Column: bib_supplemetary_r1_clean_bbaf565.pdf-2-Gene_Symbol
Genes (26): MCTP1 MAL2 PPP1R13L LILRB1 SLC24A4 CADPS2 MYPOP TBC1D9 CERT1 NKPD1 CARD11 ADAM17 INPP5D CEACAM16 COL23A1 RTN2 CSMD1 GPR4 BIN1 SLC9A3 EXOC3L2 SIGLEC11 FAM135B TOMM40 MARCHF7 CCDC8

Column: bib_supplemetary_r1_clean_bbaf565.pdf-2-Gene_Symbol_1
Genes (22): CARD11 CD2AP CERT1 FFAR1 BCL3 SBNO2 SPOCK3 KLF7 PPP1R37 PLA2R1 GPR4 ERCC1 GPR68 CNTN2 TUSC3 EXOC3L2 PTK2B POLR1G ADAMTS10 BIN1 INPP5D TNS3

Column: bib_supplemetary_r1_clean_bbaf565.pdf-5-Gene_Symbol
Genes (13): TOMM40 INPP5D NECTIN2 CD2AP SPOCK3 CSMD1 NCK2 TREM2 APOC1 UBE2L3 SORL1 APOE SORT1
